Paper: PMC4742883
Source: Rummagene, which extracts columns of genes from supplementary tables. Genes are given as human symbols even where the study used another organism, and not in the table's order.

Column: srep20305-s1.xls-Table-Gene_Name
Caption: Supplementary Table S1
Genes (84): TREX1, SEMA3F, STARD9, KRT77, ADORA3, COL7A1, SYPL2, GPR55, PARP3, ACTA1, DIO2, DNAH9, MYBPC1, SP140, TMPO, GGACT, SP100, EHD4, CSF1, ANO10, MOV10, SMAGP, KLHL40, ITGBL1, CHAC1, ACVRL1, TNNC1, GNAT1, SPTBN5, SPINT1, PARPBP, EPB42, PLEK2, KRT2, PAK6, ENTPD3, DES, SYCP3, SAMD9, MAX, SLC11A1, KRT5, IGFBP5, ITM2C, MYH2, TLR9, C1orf162, NCKIPSD, ACKR2, CXCR2, KNL1, MREG, HHATL, GASK1A, ITGB7, RHOV, DRAM1, DLL4, GAS2L3, CHI3L2, UBA7, CHPT1, PHF7, KRT1, TNS2, ITIH4, CDHR4, MST1, AMHR2, KY, SLC4A8, KRT4, TRPV2, SHISA5, DNER, KRT3, CNMD, ITIH3, GPR33, CTTNBP2NL, SP110, MST1R, AGT, DHRS7C
